Source: Rummagene, which extracts columns of genes from supplementary tables. Genes are given as human symbols even where the study used another organism, and not in the table's order.

Genes (9): IFNL3, TPMT, CYP2C19, CYP2C9, CYP3A5, VKORC1, SLCO1B1, DPYD, NUDT15
Column: 41467_2025_58465_MOESM1_ESM.pdf-2-Gene

Paper: PMC11972354
